Paper: PMC10020235
Source: Rummagene, which extracts columns of genes from supplementary tables. Genes are given as human symbols even where the study used another organism, and not in the table's order.

Column: Table_2.xlsx-Sheet1-GSE17301_ACD3_ACD28_VS_ACD3_ACD28_AND_IFNA2_STIM_CD8_TCELL_UP
Caption: Click here for additional data file
Genes (195): ABCF2, ACSBG1, ACYP1, ALDH7A1, ALG12, APOC4, ARHGAP33, ATAD5, ATP1B3, ATP2A1, AURKA, BAG2, BCAT2, BMP3, BRCA1, BRIP1, BTF3, BUB1, C11orf16, CA9, CAMK1G, CARHSP1, CASKIN2, CC2D1A, CCNE2, CD320, CD99, CEP70, CHST10, CHST11, CIAO3, CLGN, CLSTN1, CLUH, CNTNAP1, COLQ, CTSG, CX3CR1, CXCL1, CYC1, DCLRE1B, DEPDC1, DNAJC9, DNTT, DPEP1, E2F5, ECHDC1, EZH2, FAIM, FAM153A, FAM53B, FCN3, FNTB, G6PD, GAB2, GABRA4, GATM, GK, GLI1, GLO1, GLRX5, GLUD2, GNAO1, GNGT1, GPI, GPR25, GPRC5A, GRK2, GRSF1, GSE1, GSR, GTF2A1, GUCY1B1, H2AC16, H2AZ1, H2BC9, H4C13, HCCS, HCFC1, HINT1, HLA-DPA1, HMGB2, HNRNPU, HSPBP1, HYAL3, IDH2, INKA2, KANK1, KHSRP, KIF18A, KMO, KRI1, LCN2, LGALS1, LPAR4, LRRC17, LST1, MAP1S, MCM3, METRN, METTL2B, MFHAS1, MGLL, MICAL3, MLF2, MRM2, MRPL3, MS4A6A, MSH6, MYB, MYO19, NAA50, NBEAL2, NCAPH, NDST3, NDUFB3, NINL, NME8, NOC4L, NOX3, OTUB1, PCDHB11, PDIA6, PFAS, PIMREG, PLK4, POLD1, POLD2, POLE, POLR3C, PRKAR2B, PRKDC, PRRG3, PRSS50, PSMA4, PSMA6, PXMP2, RAB4A, RAD23A, RAD54L, RARS1, REPIN1, RFC4, RGS2, RND1, RPS7, RUBCNL, RUFY3, SCCPDH, SCN4A, SEMA3B, SERP1, SERPINF2, SKP2, SLC25A3, SLC43A3, SMARCC1, SMCO4, SNRPA, SORT1, SPC25, SRSF10, SSBP3, STK11, STMN1, TBC1D10B, TBC1D5, TERT, TFDP2, THOC5, TK1, TLR7, TMEM131L, TMT1A, TNFRSF21, TOP2A, TP53I3, TRAIP, TREML2, TRIM2, TRMT5, TTF1, TUBG1, U2AF2, USP13, UVRAG, VAC14, WIZ, YBX1, YWHAE, ZNF282, ZNF556, ZNF592, ZSWIM1, ZWILCH

Column: Table_2.xlsx-Sheet1-GSE20366_EX_VIVO_VS_HOMEOSTATIC_CONVERSION_TREG_DN
Caption: Click here for additional data file
Genes (200): ABCA6, ACAT1, ACTR3B, ADGRL1, ALAD, ALDH1L2, ALOX5AP, ANKRD34A, ARID3B, ASF1B, ASPM, ATP4A, ATP5ME, ATP5MF, AURKB, AVEN, B3GNT5, BCAT1, BEX1, BIRC5, BPNT1, BUB1, C19orf38, C6orf141, C8G, CA7, CACNA2D2, CALB1, CALR, CAMSAP2, CAPRIN1, CCDC34, CCNA2, CCNB2, CDC20, CDC25C, CDCA2, CDHR3, CENPE, CENPF, CENPP, CENPW, CERS6, CHEK1, CNDP2, COMTD1, CPOX, CREBL2, CRIM1, CRIPTO, CYP27B1, DDIAS, DGLUCY, DNA2, DPP4, DPY19L1, DTL, DYNLRB2, DYNLT2B, E2F2, ECT2, EEF2K, EHF, EID1, EML6, ENPP2, EPSTI1, ERC1, ERI1, F2RL3, FAM114A1, FAM171B, FUNDC2, FXYD1, GABRA2, GADD45G, GCAT, GCNT2, GNAL, GPR18, GPRIN3, GPSM2, H2AZ1, HAVCR1, HAX1, HDHD3, HINT1, HMGB2, HOXC10, HSD17B7, IER3, IFI30, IGFBP4, IGLL1, IL1RAPL1, IL6R, IMPDH2, INCENP, IRAK1BP1, ITPKA, KCNK6, KERA, KIF22, KIF4A, KPNA2, LEF1, LRR1, LRRC3B, MAP7D1, MAPK3, MELK, METTL9, MGAT4A, MIS18BP1, MKI67, MS4A1, MTHFD2, MYADM, MYB, NALCN, NCAPG2, NDRG1, NDUFC1, NEK1, NIBAN2, NICN1, NINJ2, NME4, NOD1, NR0B2, NUSAP1, OTOR, PARPBP, PAX7, PBK, PCLAF, PDLIM1, PIK3R6, PLCD1, PLP2, PLSCR3, PPL, PRSS16, PSME3, RANBP1, RAPGEF3, RARG, RASSF2, RIPOR2, RND3, RPL38, SANBR, SATB1, SBK1, SGO1, SGO2, SH2D4A, SLAMF6, SLC25A4, SMARCD2, SMC2, SMC5, SMYD2, SOCS2, SPATA6, SPC24, SPICE1, STMN1, STRADB, STT3B, SYCE2, SYT11, TAMALIN, TLCD2, TMCO5A, TMEM178A, TMEM39B, TMPRSS4, TNS1, TPM3, TRIP13, TTBK2, TTC5, TUSC1, TXNDC12, TYMS, UBE2C, UBL4B, UCK2, UGT2B4, VCL, VGLL3, VWCE, WAS, WDR83OS, YWHAZ, ZBTB18, ZNF239, ZNF606, ZRANB3

Column: Table_2.xlsx-Sheet1-GSE5542_IFNG_VS_IFNA_TREATED_EPITHELIAL_CELLS_24H_UP
Caption: Click here for additional data file
Genes (198): AACS, ACTR1B, ADAM17, AGFG1, AGPAT3, APPBP2, ARHGAP25, ARHGEF39, ARPC1A, ARPC5L, ASB8, ATXN10, AUNIP, BBS10, BUB3, CCDC122, CCDC34, CCDC88A, CCHCR1, CCNF, CDC27, CDC7, CDR2, CEP152, CEP72, CFAP20, CIBAR1, CIT, CMAS, CNOT6, COPRS, COQ7, CORO1C, COX8A, CSTF3, CTH, CXXC1, CYC1, DDB1, DDIAS, DLG3, DMAC2L, DNAJC9, DNM1L, DSCAML1, EAF1, EHD3, EIF3C, EIF3J, ELAVL1, ELOVL6, EPS8L1, ERH, ERI2, EXOSC3, FABP5, FAM135A, FAM216A, FAM221A, FAM81A, FYTTD1, GADD45A, GCFC2, GLYR1, GMDS, GPATCH2, GSTT2, GTF2H5, GTSE1, GYG1, HAUS3, HIPK3, HMGN5, HNRNPA3, IDH2, ILF3, IMP4, ING2, KCMF1, KCNK6, KIFAP3, LAP3, LDHA, LGR5, LNX2, LPXN, LRR1, LRRC8D, LSM14A, LXN, MAP4K5, MCM3, MCPH1, MFSD6, MIS12, MRE11, MRPL51, MTCP1, MTRES1, MYBL2, MYEF2, MYL4, NAMPT, NANS, NCBP1, NDE1, NDUFAF3, NELFE, NEURL1B, NIPA2, NKAP, NOXO1, NT5C2, NT5C3B, NUCKS1, NUDT4, NUP205, OSBPL3, OXCT1, PADI2, PAQR3, PEX19, PFKFB1, PHF6, PKP4, PLPP6, PLXNB2, PMS2, POLE3, POP4, PPM1G, PRDX2, PRR5, PSMB2, PSMD4, PTK2, PTPN4, QRICH1, RAD51B, RAD51C, RAF1, RARRES1, RBM44, RCC1, REEP4, RFC3, RHOG, RNF4, RNPEP, RWDD2B, RYK, S1PR3, SCARB2, SCLT1, SELENOH, SELENOP, SEPTIN1, SFMBT1, SH3BGRL, SH3BGRL2, SKA3, SLC16A1, SLC25A13, SLC35A3, SMARCA5, SMC5, SMDT1, SMPD4, SSX2IP, STAC2, STARD9, STRAP, STX18, SUCO, TBC1D31, TEX9, THAP1, THOC6, TINF2, TMEM165, TRAIP, TRIP12, UBA2, UBA5, UBAC2, UBE2K, UCHL5, UFL1, USP1, USP11, USP2, VDAC1, WDR35, WDR90, ZFP91, ZMYM1, ZNF207, ZNF280D

Column: Table_2.xlsx-Sheet1-GSE35543_IN_VIVO_NTREG_VS_CONVERTED_EX_ITREG_DN
Caption: Click here for additional data file
Genes (199): ACTL7A, ADAM32, ADAMTS5, ADGB, AGRP, ANTXR1, APOF, ARHGAP8, ASAP2, ATP6V1E2, B3GAT2, BEST1, BEX1, BMERB1, BNIPL, C16orf46, C16orf90, CA13, CARMIL3, CBY2, CC2D2B, CCDC39, CCDC62, CCL17, CCL7, CCN4, CCN6, CD209, CD276, CDH18, CDH6, CFAP119, CFAP96, CFD, CHI3L1, CKMT1B, CLDN6, CNGA2, COL4A4, CRYBB3, CRYGN, CST6, CYBRD1, CYP2U1, DACT3, DDAH1, DDB2, DHX37, DIRAS2, DLX2, DNAAF4, DNAI1, DNAJB7, ECRG4, EFNA5, EIF2A, EMP2, EPHX4, ESR1, FBXO16, FILIP1L, FLRT3, GABRA2, GGN, GHRL, GLIS1, GNAT1, GNGT1, GPR152, GYS2, HEPACAM, HGF, HRCT1, HSD17B6, HSPB2, IGFBPL1, IL36RN, ITIH1, KCNV2, KDM3A, KIF6, KRT33A, KRT8, LACTBL1, LIPC, LMCD1, LPCAT2, LRRN2, LZTS3, MAGEB5, MBOAT4, MEGF10, MMP3, MMRN2, MORC3, MORC4, MTCL2, MTRF1L, MYF6, MYOM3, NACAD, NANOS1, NECAB1, NFE2, NGF, NKAIN4, NLRP6, NPHS1, NR1H3, NRP1, NRSN1, NSG1, NUAK1, ORM2, PCP2, PCSK1N, PCYT1B, PDE3A, PDZD4, PHACTR2, PHETA1, PHYHIP, PIP5K1B, PITX2, PKP4, PLEKHN1, PNLDC1, POMGNT2, POU4F3, PPP1R26, PRG2, PRR14, PRR27, PRR5L, PTN, PTPN13, PTPN5, PTPRM, RAB26, RAB30, RAD54B, RFX8, RGS16, RHPN1, RLBP1, RUFY2, RYR3, SCG2, SCGB1A1, SCN10A, SCNN1G, SCTR, SDC1, SESTD1, SFXN2, SIPA1L2, SLC17A7, SLC2A2, SLC33A2, SLC45A3, SLC6A1, SLCO2A1, SNX31, SPAG1, SPATA17, SPESP1, SPOCK3, SPRY3, STAU2, STMN3, SULT4A1, SYCP2L, SYDE1, TACC2, TCHHL1, TEKT3, TET1, THBD, THOC1, TMEM132A, TMEM17, TMEM178A, TMEM212, TMEM52, TMEM89, TNN, TRAIP, TRMT10A, TSPAN17, VIP, VKORC1L1, WASF3, WDR53, XKR6, ZBTB49, ZDBF2, ZNF141, ZNF423, ZWILCH

Column: Table_2.xlsx-Sheet1-GSE19198_1H_VS_24H_IL21_TREATED_TCELL_DN
Caption: Click here for additional data file
Genes (193): ABCC3, ABI2, ADAM12, ADO, AFTPH, ALDH5A1, ALG8, AMPD2, ANO10, ANXA11, APOL3, ARAP3, ARL6IP5, ATP1B1, ATP6V0D2, BCAR3, BID, BIRC3, BMAL2, BRPF1, BTG3, C11orf21, C1orf115, C1orf54, CABIN1, CARD9, CBX6, CCL17, CCL5, CCNA1, CCR7, CD1B, CD274, CD40, CD44, CD48, CD83, CD86, CDK14, CDS1, CHST7, CR1, CSF2RB, CYLD, CYP1B1, CYTH4, CYTL1, DDX27, DHRS7, DIAPH1, DIPK1A, DNAJC4, DNAJC5B, EGR2, EHD1, EHF, EMB, EPOP, FARSB, FAS, FCHO1, FCHSD2, FOLR3, G6PC3, GALNT18, GSTK1, HBEGF, HK3, HLA-B, HLA-G, HMGN3, HSD11B1, HTATIP2, HYAL3, IFIH1, IL2RG, ISOC1, ITGAL, ITGAM, ITPRIPL1, JAML, KLHL5, KYNU, LGALS2, LILRA1, LITAF, LPCAT4, LRRC39, LRRFIP2, LY75, LY9, MANF, MB21D2, ME1, METTL1, MICAL2, MICALL2, MID1IP1, MOB3B, MSC, MYCL, MYOF, NAA25, NCF2, NFAM1, NIBAN2, NME7, NME8, NR4A3, NRROS, OAS2, OCIAD1, OVOL1, PAPSS1, PDCD4, PEA15, PELP1, PEMT, PHPT1, PLBD1, PLCB1, PLCD1, PLEK, PLGRKT, PMAIP1, POLR1B, PPARGC1B, PPP1R14A, PSME2, PSTPIP1, PTGS1, PTPRE, RAP1GAP, RASAL2, RASGRP1, RIPK2, RNF122, ROBO3, SARDH, SEMA7A, SFXN4, SIL1, SLAMF7, SLC24A4, SLC25A12, SLC25A29, SLC25A45, SLC27A3, SLC29A3, SLC2A6, SLC7A11, SNAP23, SOX4, SPINK1, SRD5A3, SRGN, SRSF7, STARD7, SVIL, SYTL1, TAPT1, TBC1D23, TBC1D9, TIMP3, TMEM91, TNFAIP6, TNFSF10, TNFSF13B, TOR3A, TP53I13, TRABD2A, TRAF1, TRAF3, TRERF1, TSPAN32, TSPAN33, TTYH2, TUBA1A, TUBB6, UBA7, VARS1, VILL, VMA22, VSIR, VWA8, WDR74, XAF1, XPO6, YIF1B, ZBTB46, ZFYVE16, ZGLP1, ZNF711

Column: Table_2.xlsx-Sheet1-GSE37301_RAG2_KO_VS_RAG2_AND_ETS1_KO_NK_CELL_DN
Caption: Click here for additional data file
Genes (199): ABCB10, ABCB4, ABCD3, ACAA1, ACADS, ACE2, ACSM2A, ADIPOQ, AKAP8L, APIP, AQP4, AQP8, ARMC10, BIRC2, BOLA3, BRI3, C19orf53, C2CD2, C5orf15, CALML4, CASC3, CCDC88A, CCL17, CCN1, CD59, CDC42EP4, CDC7, CELF2, CHPT1, CIB2, CLN8, CMTR1, CNOT2, COASY, COL13A1, COX5A, CPT2, CSNK2A1, CSNK2B, CSTF1, CYB5B, CYP1A2, CYTH3, D2HGDH, DCT, DDHD2, DDX41, DHRS7, DLG3, DNAJA2, DPP4, DSC2, ECI1, EEA1, EEF1B2, EIF1, EIF5, ELMOD3, ENTPD5, EPOR, ESYT3, FABP1, FAM3C, FANCG, FBXO21, FGF17, FMR1NB, GABRA1, GABRA6, GHITM, GLB1, GLE1, GNA12, GOT1, GPD2, GPHN, GRINA, GRPEL2, GRSF1, GTF2B, HADH, HADHB, HMGA2, HSDL2, HYAL2, IFNGR2, IL15RA, IL2RA, INCA1, INHBE, INTS6, INTS9, KCNA3, KCNJ3, KCTD20, KIF3C, KRT13, KRTAP12-2, LACTB2, LGALS4, LONP2, LYPLA1, MAOA, MAP2K2, MAPKAPK5, ME1, METTL8, MFN1, MINDY1, MKI67, MMP15, MRAS, MRPL14, MTSS2, MYL11, NAP1L2, NDRG3, NDUFB3, NECAP1, NELFCD, NEXMIF, NPC1, NR0B2, NR1H4, NR1I3, NTRK3, PAQR7, PCMT1, PDCD2L, PDK1, PDRG1, PGD, PGRMC2, PIM1, PPARA, PPIG, PPM1A, PPP1R17, PPT2, PRDX5, PRKACA, PRR5, PRUNE1, PSCA, PTBP2, PTGFR, PTK2B, RAB34, RAB3D, RCE1, RETSAT, RNASE3, RNH1, RPA1, RTF2, SAP18, SAR1B, SEC14L2, SELENBP1, SLC23A2, SLC25A20, SLC25A39, SLC27A5, SLC2A2, SLC30A1, SLC60A1, SMIM20, SNAPC2, SPAST, STARD10, STARD7, STX8, SUDS3, TBCEL, TLL1, TMEM205, TMEM245, TMEM68, TNNC1, TOR1AIP2, TPGS2, TRDMT1, TRIP13, TSFM, TSPAN6, TTC7B, TXNRD3, UBAP1, UCK1, ULK2, VAPB, WAC, WBP1, WDTC1, WNT5B, WWC1, ZC3H14, ZNF598, ZW10

Column: Table_2.xlsx-Sheet1-GSE14699_DELETIONAL_TOLERANCE_VS_ACTIVATED_CD8_TCELL_DN
Caption: Click here for additional data file
Genes (184): ACADL, ACOT7, ACP1, ACTG1, AIF1, AKIP1, ALCAM, ALYREF, ANAPC15, ANXA1, ANXA4, APOBEC2, ARLN, ASF1B, AURKA, BEX3, BSPRY, BUB3, CAB39L, CALM1, CALM3, CARHSP1, CCDC34, CD44, CD48, CD80, CDK2AP1, CDKN1A, CDKN2C, CENPP, CHST11, CISD1, CLIC1, COMMD3, COPS4, COPS5, CRELD2, CTLA4, CXCL10, CXCR3, DAPK2, DBI, DCK, DDOST, DDX39A, DEPDC1, DLAT, DPAGT1, DSCC1, DUSP5, E2F7, EME1, EMP1, EPAS1, ERG28, ERH, ETFB, FBXO5, FCGRT, FIGNL1, FKBP2, FLNB, GABARAPL1, GCNT1, GEM, GGH, GLRX, GPR160, GRB7, GSAP, H1-1, H2BC4, H4C8, HIRIP3, HMGN2, HOPX, HPRT1, ID2, IDI1, IFITM1, IFNGR1, IL1B, IL1R2, INSL6, IRAK3, ITSN1, KIF22, KLF11, KLRC2, LAG3, LAIR1, LAMP2, LSM12, LSM2, LSM3, MDH2, MICOS10, MIS18BP1, MPHOSPH6, MRPL18, MRPL42, MXD3, MYADM, MYL4, NCALD, NDUFAF2, NDUFS6, NME1, NRP1, NUDT1, NUP37, NUP43, NUP54, ORC6, PANX1, PBK, PGAM1, PHF11, PLAC8, PMAIP1, PMM1, PNP, POLR3K, PPA1, PRELID1, PRF1, PRIM2, PSMA1, PSMA5, PSMB2, PSMC3IP, PSMD8, PYCARD, RAD18, RAD51AP1, RAN, RANBP1, RBBP7, RBM47, RFC3, RGS1, RPA2, SAMSN1, SAR1B, SCRN3, SELENOS, SEPHS2, SERPINB9, SERPINE2, SF3B6, SIVA1, SMIM3, SNRPA1, SNX10, SPDL1, SURF4, SYCE2, SYPL1, SYTL3, TAF12, TBCB, TCEAL9, TEX15, TEX30, TFDP1, TIMCC, TIMM17A, TIMM23, TMBIM4, TMED10, TMEM163, TROAP, TTC39B, TTC9C, TUBB4B, TXNDC17, UBE2N, UBE2S, UCK2, UFC1, VDAC3, VIM, YBX3, ZBTB32

Column: Table_2.xlsx-Sheet1-GSE17580_UNINFECTED_VS_S_MANSONI_INF_TREG_UP
Caption: Click here for additional data file
Genes (198): AACS, AAMP, ABCB9, ACP5, ADAT1, AKAP9, ALS2CL, APOA5, APPBP2, ARFIP2, ASH1L, ASPSCR1, ATG2B, ATP1B3, B3GNT2, B3GNT3, BACH2, BCL2, BICD2, BIN1, BLK, BMAL1, BMF, BOLL, BRWD1, BTG1, CA12, CASP8, CCDC137, CCDC6, CCNL2, CCR7, CD19, CD22, CD37, CDK11B, CDK12, CLK1, COL9A3, CR2, CRYZL1, CTCF, CYP46A1, DDC, DDX41, DFFA, DGCR8, DGKQ, DIABLO, DMAC2, DOK3, DUSP2, EEF1G, EIF3E, EMSY, FAAH, FASTK, FBXL3, FCER2, FGF11, FSAF1, FZR1, GFM2, GFRA1, GGT5, GIMAP4, GNB4, GPR83, GRIN2A, H2AC25, HLA-C, HNRNPH3, HYAL3, ICE2, IER2, IFIT2, IFT172, IKZF2, IL12A, ING1, ING4, INPP1, INTS11, INTS6L, IRF7, ITGA5, ITM2A, KCNK1, KIF1B, KLF7, LMBR1L, LMO4, LRRC23, LSP1, LTA, LTB, MADD, MAP2K1, MAP4K2, MAPK10, MDN1, MDP1, METTL17, METTL25B, MMP17, MS4A1, MS4A6A, MSL1, NELFA, NFKBIZ, NRAS, OAS2, OASL, OTUD5, PDLIM1, PDS5A, PEA15, PECAM1, PHYHD1, PI15, PIAS4, PIGN, PILRA, PIP5KL1, PLEKHA1, PPP2CA, PRKCD, PRPF38B, PRSS12, PTBP2, PTPRA, PURA, PXMP4, RABGAP1L, RAC2, RAD51D, RANBP17, RAPGEF4, RASA1, RASAL3, RASGRP1, RASIP1, RBM22, REL, RESF1, RHBDD2, RMND1, RNF167, RPGRIP1, RPL5, RPP14, RSPH6A, RUFY1, RUFY2, S1PR1, SARDH, SCD, SCGB1A1, SELL, SESN1, SFSWAP, SFXN2, SH2B3, SH3GLB2, SKIL, SLC17A9, SLC9B2, SMAD3, SMAGP, SMC4, SMC6, SNAPC3, SNX30, SP6, SPIB, STK38, STXBP4, TAOK1, TBX6, TDRP, TERF2, TMEM184C, TNFSF14, TNFSF8, TNNT2, TP53INP1, TRIM24, TRIM44, TTLL3, TXNDC16, UGCG, UGGT1, VPS37C, ZBTB20, ZC3H7A, ZFR, ZFYVE19, ZNF235

Column: Table_2.xlsx-Sheet1-GSE6566_STRONG_VS_WEAK_DC_STIMULATED_CD4_TCELL_UP
Caption: Click here for additional data file
Genes (166): ADAMTS19, ADGRF1, ADRA2A, AKR1C4, ALG14, ARMH1, ARRDC4, ATL1, ATP1A4, BATF, BCL2L14, BHLHE40, BLM, BPI, BRINP2, C22orf42, CABS1, CABYR, CBLN1, CCR9, CD209, CD276, CHID1, CKB, CNTN4, COPG2, CRISP1, CSMD3, CSTL1, CXCL13, CXCL3, CYP2S1, DCDC2B, DDAH1, DHCR24, DHCR7, EEIG2, EPB41L4B, EPOP, ERLN, F13B, FAM162B, FAM47A, FAM47B, FEZ1, FHL5, FKBP4, FKBP7, FOXC1, GAS2L3, GPI, GSS, H2BC14, HACL2, HAS3, HBB, HERC5, HHIP, HILPDA, HK2, HSP90B1, IGF2BP1, IL12RB2, IL1R2, IL2RA, IL5, IRF2BP1, ISG20, ITPRIPL1, JAK2, KANK4, KCNJ13, KIRREL1, KITLG, KLF5, LAMP3, LCN12, LDLR, LONP1, LPO, LTK, MAB21L4, MAGEA11, MAST2, MEFV, MICALL2, MVD, MX1, MYO1D, MYO5B, NEUROD6, NFIL3, NMI, NPM3, NPNT, NR4A1, OAS2, OAS3, OR10H3, OSBP2, PAH, PAPPA2, PCDH18, PCSK2, PDCL2, PDE9A, PFKP, PGP, PHRF1, PI4K2B, PLA2G7, PLAC1, PLCB4, POU4F2, PPFIA4, PRG3, PTGFRN, PTPN3, PYGL, RANBP17, RANBP3L, RANGAP1, RBM47, RCC2, RECQL4, RHEBL1, RIMS4, RTN4RL1, SAMD5, SBSN, SCN7A, SDK2, SERPINF1, SHISA7, SLC46A1, SLITRK5, SPINK5, SPMIP9, SPOCK3, SPX, SRSF10, SSH3, STAR, STEAP1B, SYNGR1, SYT1, TAP1, TCOF1, TESC, TMEM213, TRAF4, UBB, UBQLNL, ULK2, USP18, USP37, VEPH1, VPREB1, XRCC2, ZBTB32, ZCCHC2, ZG16, ZNF19, ZNF197, ZNF415, ZNF667
